Paper: PMC8054188
Source: Rummagene, which extracts columns of genes from supplementary tables. Genes are given as human symbols even where the study used another organism, and not in the table's order.

Column: main.nxml--Gene
Caption: metabolic regulation of cells and lipid metabolism, and is classified as a candidate gene (**Table 3**)  Summary of candidate genes involved in ovary weight and yolk weight, based on differential expression in ovary tissue samples between the H group and L group and genome-wide association analyses for yolk weightMNR2AOX1ANTXRLGRAMD1CEEF2COMPJUND
Genes (6): ADH6, ESRRG, LBX2, MYL1, SLC35F1, SLC4A10

Column: main.nxml--Symbol
Genes (6): ANTXRL, AOX1, COMP, EEF2, GRAMD1C, JUND

Column: mmc2.xlsx-Sheet1-gene
Caption: Supplementary Table 2
Genes (19): ADH6, ADNP, ALPL, ANTXRL, AOX1, CACNA1H, CCDC85A, CITED2, COMP, EEF2, ESRRG, FKBP14, FPGT, JUND, LBX2, MYL1, SLC35F1, SLC4A10, SRPX

Column: mmc1.xlsx-362-DEGs_P-value_0_01-Gene_Name
Caption: Supplementary Table 1
Genes (281): ABCA12, ABCC8, ACTA2, ACTN4, ACVRL1, ADAM23, ADAMTS15, ADH6, ADIPOQ, ADNP, AEBP1, AFAP1L1, AFF4, AKAP10, AKAP11, ALPL, ANGPT4, ANKRD27, AOX1, APOO, APPL1, ARHGAP29, ARHGAP6, ARHGEF10, ARIH2, ARL11, ARX, ASPN, ASTN2, ATAD2B, ATOH8, ATOSA, BANK1, BAZ1B, BCLAF1, BIRC6, BTBD3, C1QTNF5, C5, C6orf58, CABLES1, CACNA1H, CAMSAP2, CCDC85A, CCK, CCN1, CCN3, CD200, CDH11, CDH8, CDO1, CDS2, CELF3, CFAP221, CFAP69, CHD9, CHDH, CITED2, CMTR2, CNP, COL13A1, COL1A1, COL1A2, COL4A1, CORO6, CPLANE1, CPT1A, CSRP1, CYP2U1, DBF4, DDR2, DENND3, DGKG, DHX29, DNAAF11, DOP1A, DUS2, DYNC1H1, EDEM1, EFR3A, EIF3E, ELAVL4, ELMO1, ELN, ENAH, EPB41L1, ERAP1, ERC1, ERO1B, ESRRG, ETNK1, FAM131A, FBLN5, FBXW11, FEZ1, FGF18, FGF22, FGG, FKBP14, FOXC1, FOXG1, FPGT, FST, FZD2, GABRE, GAS2L1, GFRA1, GRAMD1C, GRID2, GRIN2A, GRM1, GSTT1, HBA1, HECW1, HENMT1, HIBADH, HIC1, HSD17B1, HSPB1, HSPG2, HTR1A, IGF2BP3, IGFBP4, IHH, IL17RD, IL31RA, ILDR1, IQGAP1, IRF2BPL, ITGA7, ITPRID2, JUND, KANK3, KCNB1, KCNH5, KCNK12, KDM4B, KIF1A, KIF1B, KRT17, KRT222, LARP4B, LBX2, LHX8, LONRF1, LOXL1, LOXL3, LRBA, LRRC8A, MAL, MAP1A, MAP3K3, MARCKS, MC3R, MCUB, MED13, MED13L, METTL14, MEX3B, MFAP2, MICAL3, MOCOS, MSX2, MTMR10, MTSS2, MYL1, MYL9, MYRF, NBEAL1, NCOA7, NCS1, NHSL2, NKX3-2, NLGN1, NLGN4Y, NPY, NR0B2, NR2C1, NR3C2, NSG1, NYAP2, OGA, OPRK1, OPTC, OSBPL8, P2RX1, PAPLN, PBX3, PDCD2, PDLIM7, PFKFB3, PHF21A, PIF1, PLA2G15, PLCB1, PLS1, PNLDC1, POLA1, POU2F1, PPCS, PPM1F, PRKCD, PTDSS2, PTPN21, PTPRM, PTRHD1, RAB22A, RASAL1, RASAL2, RASGEF1A, RBMS2, RC3H1, RCHY1, RDH5, RNF213, RO60, RPAP1, RPS26, RPS27, RTN4R, SAR1B, SCAF11, SCARF2, SCEL, SCFD2, SCT, SCYL2, SEC61G, SELENBP1, SEMA3G, SEMA5A, SEPTIN2, SERP1, SERPIND1, SFT2D2, SGMS2, SLC35F1, SLC39A14, SLC4A10, SNTA1, SOCS6, SOSTDC1, SPAG9, SPARC, SRPX, ST6GALNAC3, STEAP4, STIM2, STX1A, SYNPO, SYNRG, SYT13, TBX19, TBXA2R, TIE1, TMEM106C, TMEM119, TNFRSF13B, TNFRSF19, TRAPPC3L, TRIM2, TRIP12, TSPAN4, TTC28, TYW2, UBAP1, UBE3A, UBN1, UBP1, UGDH, UNC5C, UNC79, URB1, WDR37, WDR7, WIF1, YTHDC2, ZDHHC21, ZMYND8, ZNF451, ZP3

Column: mmc1.xlsx-41-DEGs_P-adjust_0_05-Gene_name
Caption: Supplementary Table 1
Genes (39): ADNP, AEBP1, ALPL, ANKRD27, AOX1, ARHGAP29, ATAD2B, CACNA1H, CITED2, DGKG, DOP1A, EEF2, ELMO1, FKBP14, FOXC1, FPGT, GAA, GRAMD1C, IGFBP4, KCTD9, KICS2, METTL14, MFAP2, MICAL3, NFATC3, NSG1, NYAP2, OLFML3, PRKCD, RBMS2, RDH5, RPL36AL, RPS4X, SERP1, SPARC, SRPX, TOP2A, UBC, UNC5C
